Gene lists read by software from the paper's tables and supplementary files (Rummagene). Names were converted to human gene symbols, whatever the organism studied; row order is not kept.

Genes (8): IL4 PTPRC PECAM1 ITGB1 CD34 IL17A CD4 IL10
Column: ALL-81-170-s001.docx-1-Antibody

Genes (9): IL10 MMP2 MMP8 IL4 IL5 MMP9 MMP12 IL13 TIMP4
Column: ALL-81-170-s001.docx-2-Analyte

Paper: PMC12773674
